Source: Rummagene, which extracts columns of genes from supplementary tables. Genes are given as human symbols even where the study used another organism, and not in the table's order.

Genes (10): ACOT7, AMPH, CHRM2, GLDC, HBD, PIGC, S100P, SNX17, STYXL1, TAS2R46
Column: 1471-2164-14-74.nxml--Gene_symbol; 1471-2164-14-74.nxml--Gene
Caption: for the microarray experiment. Additionally, we tested our identified set of ten genes in **5**  Receiver operating characteristic analysis of selected genesACOT7AMPHCHRM2GLDCHBDPIGCS100PSNX17STYXL1TAS2R46

Paper: PMC3600014
